Paper: PMC3166320
Gene lists read by software from the paper's tables and supplementary files (Rummagene). Names were converted to human gene symbols, whatever the organism studied; row order is not kept.

Column: pone.0024306.s002.docx-0-Gene_Name
Caption: insulin signal transmission, are important candidate genes associated with type II diabetes [21]. See **Table S2**  Known OMIM genes associated with the 40 diseases under study and their ranks in the candidate gene sets. e–rank: ranks of candidate genes according to the absolute values of log ratio for the expression levels [equation 3, (φ,η) = (0,1)]; p–rank: ranks of candidate genes according to protein interactions [equation 3, (φ,η) = (0.001,0)]; s–rank: ranks of candidate genes according to their s-scores [equation 3, (φ,η) = (0.005, 39)], when gene expression levels were used as input activity level of genes in the disease; s1–rank: ranks of candidate genes according to their s 1-scores [equation 4, (φ,η) = (0.005, 39)], when gene expression levels and the other known causative genes of the disease were used as input activity level of genes in the disease.(DOCX)  Click here for additional data file
Genes (314): PRKAR1A, MXI1, SLC30A8, CCL3L1, CASP8, CIITA, COMT, SETX, MLH1, AKT1, SLC4A1, PRKN, PDGFRL, SSX2, PAX4, ICAM1, PTEN, ATP13A2, BRAF, THPO, MAD1L1, DCC, CD209, RNF139, LGR4, PSEN1, CCDC6, TIRAP, RETN, SLC67A1, ABL2, ERCC6, TP53, CCL5, CYP1B1, DRD3, FGFR3, FUS, TLR4, TTN, CHRNA3, RASSF1, SPAST, CARTPT, LTBP2, CDKAL1, NIPA1, NEUROD1, CD244, MPO, SPG11, SPG7, NCOA4, TARDBP, IGF2BP2, ZFYVE27, WDR36, RNASEL, FLT3, SNAI2, PLA2G7, CD36, HTR2A, TRIM33, CCL2, TFE3, IRS2, ENPP1, CSRP3, MYH7, PADI4, RNF6, SORL1, PRPH, APOL2, CYP7B1, ELAC2, ETV6, PMS1, SS18, ING1, FBXO7, TBP, ACSL6, NOD2, GALNT12, SMAD7, MC4R, SCGB1A1, IRS1, GJC2, ACTN2, GYPA, FST, FRZB, ADRB2, APC, CHMP2B, DISC1, PYY, DCTN1, DTNBP1, JPH3, AKR1C2, HNF4A, SLC49A4, UCP2, ACAN, APOL4, TCAP, BUB1B, EGFR, MAPT, UCP3, UCP1, WASHC5, MYOC, PARK7, DMD, NSD1, CCR2, SGCD, EPCAM, FIG4, TNNT2, CCND1, ZFYVE26, PPARGC1B, MYBPC3, AXIN2, BRCA2, PRKAG2, ADRB3, DSP, AKT2, FAS, PSEN2, HIP1, MLH3, RB1, EYA4, TSHR, CHIC2, DLEC1, CAPN10, OPTN, PCM1, APP, NPSR1, PIK3CA, NOS2, GOLGA5, TLR2, LEP, SSX4, NDUFA13, PHF11, HNF1A, HSPD1, ARHGEF12, VCL, DSG2, AR, BCL10, FA2H, USF1, FCGR2B, OPA1, AGRP, TPM1, MIF, PTPN22, NR0B2, NF1, NFKBIL1, PLP1, GHRL, PDX1, SCN5A, ASPN, CCR5, LDB3, TGFBR2, MLF1, MTHFR, KIF5A, PLA2G2A, SAT1, IL23R, NSD3, TBX21, NCR3, HNMT, SDC3, PPP2R1B, MYLK2, ABCC8, BAX, JAK2, HNF1B, ANG, CHRNA5, PCSK1, PAXIP1, MSMB, POMC, CHI3L1, CR1, MAPK8IP1, SOD1, PTGER2, LMNA, BLMH, ACE, MLLT10, HRAS, FKTN, MC3R, TRPM7, LPP, MAP3K8, EPHB2, NEFH, BUB1, OGG1, GYPC, TRIM24, EHBP1, APBB2, RTN4R, SNCA, BMP2, IRAK3, PINK1, GIGYF2, CCL3, CHRNA7, NTRK2, SH3GL1, CFTR, ALOX5, NPM1, KCNJ11, PMS2, LZTS1, NEXN, CDK4, CHEK2, C9, IL6, NOS3, PICALM, TMPO, HFE, DAO, CYP2A6, MATN3, COX15, RUNX1, MYL2, REEP1, PNPLA6, EP300, ABCC9, PPARG, SCGB3A2, PRODH, MSH6, SLC25A4, PRCC, KRT1, APOE, PTGDR, GPD2, MUC7, XRCC3, LPL, ZFHX3, SLC6A14, A2M, NTF4, PLAU, ACTC1, WWOX, IL12B, HTRA2, CTNNB1, MINPP1, LIPC, MET, CDKN2A, SLC33A1, CCL11, TCF7L2, STAT4, ERBB2, MPL, MSH2, PLN, SIM1, GCK, ATL1, TNNC1, FLCN, CD82, SLC2A2, TNNI3, VHL, PRNP, SYN2, STK11, DSG1, KRAS, ALS2

Column: pone.0024306.s004.docx-0-Gene_symbol
Caption: in total, 107 of which overlapped in at least 90% diseases under study (see **Table S4**)  List of the top ranked genes, i.e., the top 200 s 1-ranked genes in over 90% diseases under study.(DOCX)  Click here for additional data file
Genes (106): EGF, UBC, BCL2, ICAM1, CXCL12, SRC, NGF, NFKB1, VIM, TP53, CTNNB1, CCL2, MAPK8, HSP90AA1, MMP2, PIK3CA, CAV1, ITGB1, PTEN, SHC1, PRKCA, PDGFRB, JAK2, GSK3B, STAT3, PPARG, SMAD4, INS, MAPK9, SMAD2, IL2, EWSR1, CDC42, ARHGEF7, BAX, RB1, AR, CD44, MAPK1, AKT1, MAP2K1, BRCA1, CD8A, FASLG, CSF2, IGF1, PDGFB, FAS, CDH1, EGFR, IL6, CALM3, PCNA, FYN, NOS2, RAF1, FN1, NFKBIA, CCND1, TLR4, COL1A1, IGF2, HIF1A, IFNG, GRB2, EGR1, CREB1, FOS, CXCL8, CD4, CXCR4, RELA, PLAU, MAPK14, PTGS2, PTPN11, ESR1, CYCS, EP300, CDKN1B, HDAC1, IL1A, PIK3R1, BCL2L1, LCK, INSR, HSPA4, HRAS, MMP9, SMAD3, IL4, TNFRSF1A, MYC, PIK3CG, IL1B, TGFB1, IRS1, STAT1, PTK2, CASP3, FOXO1, NR3C1, MAPK3, ERBB2, FGF2, TGFB2
